Paper: PMC12390963
Gene lists read by software from the paper's tables and supplementary files (Rummagene). Names were converted to human gene symbols, whatever the organism studied; row order is not kept.

Column: Table2.xlsx-Sheet1-Genes; Table4.xlsx-Sheet1-gene
Genes (101): ABCB1 ABCC1 ABCC2 ABCC3 ABCC4 ABCG2 ADH1C AGO1 ALDH1A1 ALDH3A1 ATF5 ATM BMP7 C5orf22 CBR1 CBR3 CCNK CNOT1 CTH CTNNB1 CXCL12 CXCL8 CXCR2 CYBA CYP1B1 CYP2B6 CYP2C19 CYP2C8 CYP2E1 CYP3A4 CYP3A5 CYP4X1 DDX20 DOK5 DPYD DROSHA EGLN3 EPAS1 EPHA6 EPHX1 ERCC1 ERCC2 ERCC5 FCGR2A FCGR3A FGFR4 FLT1 FOXO1 GATA3 GEMIN4 GNL3 GSTA1 GSTM3 GSTP1 HMMR IKZF3 INSR IRS1 LIG3 MCPH1 MISP MTHFR MTR MUTYH NAT2 NCF4 NOS1 NOS3 NQO1 NQO2 NR1I2 PERP PIGB PIK3R2 PNPLA3 PPP2R5D RAB27A RAC2 RAD52 RBX1 RRM2B SLC22A16 SLC28A3 SLCO1B1 SOD2 SPIDR TNFSF13B TNRC6A TNRC6B TOP2A TP53 TP53AIP1 TPMT TUBB2A TYMS UGT1A1 UGT2B7 VEGFA XPO5 XRCC1 ZNF215

Column: Table3.xlsx-Sheet1-gene; Table1.xlsx-Sheet1-Genes
Genes (68): ABCB1 ABCC11 ADCY2 ADGRG7 ANK3 APOBEC2 AREG ARHGEF4 CCDC70 CCDC77 CD96 CDA CDX2 CES1 CES2 CYP19A1 CYP1A1 CYP1B1 DLG5 DPYD DPYS ENOSF1 ERCC1 ERCC2 EXO1 FAT1 GSTP1 HLA-G KRAS LMNTD1 MAN1A1 MGAT4A MTHFD1 MTHFR MTR MTRR NCOA7 NSUN3 PHC1 PTEN PTGS2 REV3L RRM1 SELE SHMT1 SIRPA SLC19A1 SLC22A7 SLC28A1 SLCO1B1 SMAD7 SMARCAD1 SPARC SPRY2 SSU72 TENM4 TK1 TMEM131L TP53 TYMP TYMS UMPS UPB1 VEGFA VPS13D WDR7 XRCC1 ZMIZ1
